Gene lists read by software from the paper's tables and supplementary files (Rummagene). Names were converted to human gene symbols, whatever the organism studied; row order is not kept.

Genes (6): HNRNPA2B1, IGF2BP1, METTL3, RBM15, RBMX, YTHDC1
Column: mmc1.doc-0-Table_S1_79_M6A-related_LncRNAs_Correlation_coefficient_absolute_value_0_5_p_0_05

Genes (7): EIF3A, HNRNPA2B1, IGF2BP1, METTL3, RBM15, RBMX, YTHDC1
Column: mmc1.doc-0-Table_S1_79_M6A-related_LncRNAs_Correlation_coefficient_absolute_value_0_5_p_0_05_1

Genes (33): A2M, ACKR1, CBLC, CCN1, CD81, CLDN4, CTSE, CXCL17, ELN, FABP6, FAM3B, FOS, GDF15, GMFG, IRF3, JUND, NENF, NR1H2, NR2F6, PLXNB1, PTPN6, RABEP2, RFXANK, S100A6, S100P, SDC1, SEMA3F, SLC29A3, SRC, SYTL1, TNFRSF14, TPT1, UNC93B1
Column: mmc4.txt--Gene

Paper: PMC9637817
